Paper: PMC4939880
Source: Rummagene, which extracts columns of genes from supplementary tables. Genes are given as human symbols even where the study used another organism, and not in the table's order.

Column: CJP2-1-160.nxml--Symbol
Caption: a more clinically relevant signature applicable to patient tumour specimens. The Supporting Information Table **2**  Characterization of the 12 genes in the signatureDown‐regulated in resistant cell linesIRF7B2MSTAT1PARP14PHF15COTL1Up‐regulated in resistant cell linesC17orf76‐AS1XPCUPF3ACDC16CCNB1IP1TACC1
Genes (11): B2M, CCNB1IP1, CDC16, COTL1, IRF7, JADE2, PARP14, STAT1, TACC1, UPF3A, XPC

Column: CJP2-1-160-s002.docx-3-Gene
Caption: Supplementary Table 2. Characteristics of the Almac Diagnostics dataset (Stage II, no adjuvant treatment).Supplementary Table 3. Characteristics of the PETACC‐3 dataset for Stage III patients that received 5‐FU.Supplementary Table 4. Characteristics of the PETACC‐3 dataset for Stage III patients that received FOLFIRI.Supplementary Table 5. Primers used for qRT‐PCR.Supplementary Table 6. Cox proportional hazards analysis for overall survival in the PETACC‐3 dataset (Stage III, 5‐FU adjuvant only, all lymph node positive).Supplementary Table 7. Cox proportional hazards analysis for recurrence free survival reporting the interaction test between our 12‐gene signature and treatment (Treatment x 12‐gene signature) in the PETACC‐3 dataset (Stage III, 5‐FU adjuvant only, all lymph node positive)  Click here for additional data file
Genes (9): GAS6, HPRT1, IRF7, LYN, MMP7, STAT1, TNFSF10, TOP1MT, VIM

Column: CJP2-1-160-s001.xls-Paquet_et_al_appendix_Table_A1-Table_A1_Differential_expression_profile_between_resistant_LoVo_HTB39_SW620_and_sensitive_Colo201_HT29_T84_cell_lines
Caption: Table A1. Differential expression profile between resistant (LoVo, HTB39, SW620) and sensitive (Colo201, HT29, T84) cell lines  Click here for additional data file
Genes (83): ADAP1, ADM, ARHGDIB, ATAD2, ATP5F1D, AUNIP, B2M, B9D1, CCDC51, CCNB1IP1, CDC16, CDC50B, CDR2L, CHAMP1, COPB1, COTL1, DDX60L, DMKN, DNPH1, EHD4, EIF2AK2, ELOVL6, EREG, FABP6, FAM111A, FAM89A, GAL, GAS6, GCA, HFE, HLA-A, HLA-F, HLA-G, IFI27, IRF7, ISG20, JADE2, KCTD14, LAP3, LYN, LZTR1, MAD2L1, MFGE8, MMP7, NAT9, NPEPL1, OAS2, OAS3, OIP5, OSBPL5, P2RY11, PARP14, PARP9, PHLDA2, PLLP, POLQ, PRSS8, PTGR1, PYCARD, REX1BD, RMI2, RPL15, RPL23A, SAMD9, SCOC, SGCE, SGK1, SLC38A5, SMARCD1, SMIM19, STAT1, TACC1, TFF2, TFPI, TIMP2, TM7SF3, TNFSF10, TOP1MT, TRAM2, TSEN2, UPF3A, VIM, XPC
